Paper: PMC11257632 (part 2 of 2)
Source: Rummagene, which extracts columns of genes from supplementary tables. Genes are given as human symbols even where the study used another organism, and not in the table's order.

Column: media-3.xlsx-sPrediXcan_Coloc2-Gene
Genes (163): EIF4G1, PABPC1L, VWA5B2, SFMBT1, CLCN2, TMEM161B, PCDHA2, XRN2, BEND4, MLH1, INPP5D, NMB, KIF19, NEK4, PHETA2, ARHGAP27, PNPLA6, DDHD2, PCDHA10, BTN3A2, NDUFAF6, ZDHHC14, CTSB, SLC9C2, ATP8A1, TMEM125, CLUH, PCDHA8, H4C3, DALRD3, LRRC37A, KIAA1143, ZSCAN16, DMWD, HIVEP2, MFHAS1, MTHFD1, PCCB, AP2A2, RAP2B, MAPK3, FTCDNL1, PDF, PCDHA12, ALOX5AP, EML2, ELOVL1, CORO7, CRHR1, ZSCAN31, LAMP1, KCNN3, SMIM45, KANSL1, PVR, NDFIP2, IFT57, FAM86B1, IRF2BP1, ZMAT4, ELAC2, DOC2A, ZNF184, OSMR, CYP7B1, NDUFAF7, ACTR8, PACS1, PIP5K1A, ZNF165, RNF180, LRCH3, CCDC175, PCDHA13, RPLP2, FOLH1, DEDD, SNX32, ZNF223, TRAPPC6A, ZNF391, YWHAB, NDUFA2, CLPTM1, KMT2E, CCDC6, NICN1, HOMER1, NCKIPSD, CPNE7, TOMM40, PSMD2, SLC30A9, ZNF823, TSPOAP1, NDUFS2, SIRT3, COX11, XKR6, ZKSCAN7, TOP6BL, SYVN1, TALDO1, MED8, ELP1, TOM1L2, DRG2, ARID5B, ZNF625, GATD1, TOLLIP, MCHR1, CUL9, XPNPEP3, NUP50, DRD1, GATAD2A, TMEM219, RCBTB1, ZNF222, ERI1, PCDHB9, C4orf33, NEIL2, PRKD3, WDR6, ABITRAM, BTN2A2, PPP1R13B, NAGA, RPL23, HIVEP1, MGMT, KIZ, GLT8D1, RIN1, SYT12, QPCT, PRKD1, MYO1C, FAM167A, TULP4, STRC, TMEM33, COL19A1, ZNF45, MAPT, EFL1, TIE1, KLC1, PIDD1, FURIN, HLA-E, PPM1M, BTN2A1, SNU13, C5orf63, ALMS1, CR1, PPP2R2B, PCID2, TRMT61A, SYT16
